Source: Rummagene, which extracts columns of genes from supplementary tables. Genes are given as human symbols even where the study used another organism, and not in the table's order.

Genes (2190): UGGT1, HARS1, FAM3C, MSN, OGDH, HLA-B, RTRAF, CLIP3, MUC5AC, KNG1, FMOD, SRSF1, CTSB, IARS1, TNRC6C, IGF2R, HP1BP3, UBE4B, TBCE, FUS, SCAMP1, RTN1, NID1, SH3BGRL, KRT71, ILF2, GPD1, QDPR, RAP1B, SRP14, BCAP31, VPS4B, PSMA5, NNMT, HDHD5, LRRK2, VTN, TBC1D9, PTGFRN, KRT3, ASPSCR1, SH3PXD2A, LANCL2, SEPTIN2, RAB1B, EEF2, ALDH5A1, PTGR1, EIF2S1, COMT, TICRR, SUCLG1, MAPK10, BUB3, MATR3, ATP5PO, CAPNS1, TTC39A, PSMD13, KIF13B, ALDH18A1, AHNAK, RAB18, KRT83, TTN, P4HA1, AMPD3, NUMA1, HEXA, EGFR, SEPHS1, NOP2, DNAJA2, CRYAB, TPM1, CLASP1, REEP6, IFITM2, PSMD4, DYNC1I2, CNOT12, HPD, NAGLU, MAP4, NONO, VASP, PFKL, HTRA1, SPP1, PRAF2, MAMDC2, PCCB, MT-ATP6, ANXA3, F11R, DYNC2H1, BST2, SLC1A4, PDCD4, SMARCC2, MAPT, RPL7A, NACA, PPA2, HIP1R, RPS15A, MAL2, DPT, KRT6B, NAMPT, RASA1, GSTK1, HSD17B4, SNRPE, CTPS2, NARS1, DNM2, DECR1, CNN2, MCM6, LMCD1, RPSA, SLCO1B3-SLCO1B7, MYL12B, GMPS, SORBS1, HNRNPA1, ST13, PREX1, ASL, UGDH, TCERG1, CHDH, PRSS3, COL1A2, MCM3, HSPH1, FTH1, RPS10, BCAS1, COPG1, UBA52, CALU, AKR1C2, COLGALT1, ATL2, ACADSB, PYCR2, DDX21, SERPINB8, HUWE1, IDI1, ATP13A1, CCT6A, NPM1, PRELP, PODXL, SUN2, HMGB1, PHB2, HSPA1B, SMOC2, HNRNPH1, THBS2, CERS4, HCFC1, C3, RPL23A, HMGCS1, BDH1, FUBP1, TM9SF3, CCT5, EEF1D, ADH5, IGF1R, COL10A1, AK3, CRIP2, TXNDC5, RAD50, CYP4Z1, CLPTM1, IDH3B, S100A11, DSG1, CCT4, PSMD12, PGK1, MVK, GLO1, PPP1R10, TAP2, ANXA5, GPHRB, CAV1, DDOST, ARRB1, PXDN, PPP2R1A, PRKACA, COL8A1, GATM, PRMT1, MYO18A, AP3D1, KRT12, PSMB3, EFEMP1, LARS1, FUT8, COL1A1, CACYBP, LBP, CIRBP, LSR, RAB14, EIF4A3, TUFM, RPL26, ERBB2, CD5L, AK1, HIBADH, MFAP2, RPS16, RAB11A, RPL36AL, TALDO1, RPS18, EIF3B, RANBP1, ARPC5, PSMA2, PYCR1, HSPA2, AFDN, NIPBL, CISD2, ERMP1, TEX2, U2AF1, IRF6, RPL36, SERPINB1, SNRPA, SF3B2, TXNL1, GSS, APOA1, DNAJC3, ARFIP1, NUCB2, MAP2K4, KPRP, RAB21, PPP1CB, HIBCH, ACTG1, SLC27A2, HSP90AA1, ECI2, ELN, EPB41L2, GK2, EIF3E, ILF3, UBA2, AFM, ERP44, OSTC, A2M, NOP56, ADH1B, XPO1, VIP, EPB41, OSBP, RNH1, UBA1, PGM1, RTCB, IFIT1, CYP2A6, MFGE8, ABHD14B, NAGK, MOGS, PLGRKT, CHTOP, PRKAR2B, CPT2, DMBT1, FKBP15, SCYL1, PML, NEK11, ERGIC1, H1-0, FCGBP, CYCS, MACROH2A2, SLC5A6, NVL, ATXN2L, PHB1, CDK2, ECPAS, STIP1, SEC63, AKR1A1, USP7, GPRC5A, JAKMIP3, TGM1, PPP6R3, YARS1, DNAJC11, ZAP70, VCP, PCYOX1, XPOT, AKR7A3, TOP1, TWF2, HLA-DPA1, EIF2B4, VAPB, ZC3H11B, IPO9, LRRC47, MRI1, PPP2R2A, UBA6, BAZ1A, CNN3, NUP210, CPA4, TXNRD1, FBLN1, DDR2, RAB13, DNMT1, MYL9, TDRD9, HNRNPH3, USP14, IRAG1, GAA, LPCAT1, HNRNPR, NDUFS1, KRTAP2-4, VKORC1L1, CANT1, PCMT1, EIF3M, CAPG, DNAJC1, MMP9, PRPF4, S100A10, SUGP2, ACOT1, ATP5F1A, MYO3A, EIF3CL, GSTM3, PPIA, GFM1, CCT2, TMED9, COPA, DDX47, DIDO1, SCO1, KPNA2, ISOC1, THOC2, FGA, SSR3, DNAJA4, FLII, HSP90B1, PSPH, AKR1C1, ZFPM2, H2AC6, COL7A1, MCCC1, SMC3, KRT77, RPS11, FNDC1, ACTB, RABEP1, ZC3H13, GBP1, IARS2, MCM4, ATP2B1, REPIN1, NOP58, CRAT, KRT36, GULP1, MSH2, EIF4A1, AASDH, UAP1, MRPL4, SNRPB2, PABPN1, RHOT2, RPL13A, RAC1, STIM1, NAP1L4, NCLN, PPP2R5D, SNCG, BPI, PDHA1, PDIA4, TRPS1, TPP1, TRIM25, GDF11, EIF5AL1, TM9SF1, DDX6, TMED2, DYNC1LI2, NANS, RCC2, OAT, GOSR1, PTDSS1, G3BP2, VPS41, KRT17, SLC39A7, LDHA, MDH1, CYBB, RPL5, MYDGF, CKB, LAMP1, NASP, CDSN, ATP9A, SCP2, ATP1B1, RAB5A, BMP3, PLPBP, ARFGAP3, GCN1, C4A, SF3B6, GGT5, DAZAP1, ALB, AGT, OCIAD1, AHSG, CAPZA1, CCDC47, ACOX1, MYH16, TRAP1, RPL23, SPRR2D, SNRPB, C8B, TYMP, SEC61B, TGFBI, PSMD5, NES, ARF6, ACOT7, S100P, GPD2, ANO10, RIC8A, TADA2B, PRKCD, EBP, CAPS, CFB, DIABLO, CCT3, CBX3, COL17A1, YWHAG, KPNB1, EPHB3, PWP2, VKORC1, H1-10, TNN, ARHGDIA, DPYSL3, VAMP8, DDX1, ANXA4, ECH1, SMC1A, NME1, MRC2, PLAA, ALDH16A1, ACTL8, HSPG2, ACSL1, XRCC6, PSAP, MCM5, JPH2, NSUN2, PLOD3, SPRR1B, XPO5, TNC, MYO1D, PSMA3, DLD, SNRPD1, TMSB10, ANK2, DDX39B, FLG, SEMA5B, ALG3, PPIB, CLN3, CANX, CROT, CPOX, PIP4K2B, THRAP3, TAPBP, PPA1, LIPC, NDNF, IPO7, FARSA, TM9SF4, TCEA1, PRX, NDRG1, TPR, AASDHPPT, PEBP1, HSPA4, NME2, EHD4, EIF3F, ADSS2, IGSF6, RPS27L, COL4A2, RPS13, PAPSS2, CRYBG1, NUP98, LAMA5, SMAD2, BANK1, RAB6A, TACO1, SAMM50, CCAR2, SFRP1, EPB42, TUBB2A, UGT2B28, CYB5A, DSP, ARFGEF1, ATAD3A, GUF1, CPNE3, EZR, EEF1A1, HK1, C7, SUMF2, MCCC2, ARL6IP5, DNAJC13, ELAPOR1, RANBP2, GGH, EPPK1, FAM193B, GSTP1, SEC31A, IFIT3, TAP1, ANPEP, COPS3, ZMPSTE24, GSTO1, SYNCRIP, HDAC1, IDUA, SYPL1, NEB, APEX1, ANXA8L1, SEC24D, NUP155, EPX, PDHB, SNX27, TKFC, SRCIN1, HFE, ACADVL, PPID, DSG3, SBSN, USP5, CCDC6, GNA13, ZC3HAV1, ENPP1, BCAT2, GFPT1, VAT1, LRRC59, FAHD2A, TYW2, NAT10, ASPN, SNRNP200, PPP1R7, PLA2G7, G3BP1, BTK, EIF3H, ZC3H15, DCTN2, CRABP2, PSPC1, HNRNPH2, COX4I1, BSG, CD163, EXD2, GNA11, DBT, KNTC1, NPEPPS, RAB8A, SERPINA1, MARCKS, NDUFA9, CD59, TMED10, ARF4, NQO1, KCTD12, STAT3, FLNA, ZW10, CFL1, RMND1, GSTM4, NDUFS2, NDUFB10, TMED4, RECQL, TMEM119, STAT1, CSNK1A1L, UQCC3, RAB5B, GOT2, SUPT6H, PSMC2, EIF4G1, MMP2, PPL, FAH, RER1, DNAJB1, ECHS1, DNAJA1, PAK1, NAT1, APOA4, MLEC, DCD, SLC3A2, SHTN1, ATP2A3, SERPIND1, DCXR, ARPC1B, RAN, MGST1, CD68, NUDT21, KRT84, NAP1L1, BAX, THOP1, NT5C3B, ACP2, PNPT1, RNF213, SPTB, AK2, MTDH, AGR3, ABCD3, HPX, HTN3, RPS5, RFTN1, VDAC1, PREP, IDH3G, ASPH, LAMB2, RTCA, SDR16C5, AHCY, HPGD, MX1, TOP2B, LRRC15, PTBP1, CCDC183, THEMIS, CCL28, SLC39A6, MAP4K4, DHRS7, DCPH1, ATP1A1, YWHAB, RPS24, COASY, PSMB1, HNRNPUL1, DNM1L, CMAS, RACK1, SFRP4, SUB1, LAMC2, CTSD, KRT2, COL11A1, VPS35L, POR, RABL6, PYGL, SLC35B3, FAHD1, MAVS, LCP1, PPP2CB, YWHAQ, FKBP8, FABP5, EEF1B2, ANKH, PICALM, LPA, KPNA4, LETM1, CAT, SLC25A11, SLIT2, H1-4, PGM2, MGST3, PLEC, ILK, CXCL13, AMBP, GSR, EIF3A, NT5E, PKM, ELOVL1, FMNL1, ETFA, TOMM70, UBE2D3, SND1, BZW2, HNRNPF, TSR1, ARF5, SLC25A6, RPL21, GALNT6, LOXL3, ENO2, SRSF6, HLA-C, RAC2, ITGB1, RAB10, H1-2, SOD3, DMD, BCLAF1, TMED3, GSTM1, CORO1B, DRG2, TMTC3, KLHL1, MUC6, UQCRC1, KRT85, SCARB2, FLOT2, HID1, STAT2, SEC24B, HNRNPA0, HMGB2, LAMB1, SAFB, LMNB1, HMGN2, ZYX, SEC22B, PYM1, HSD17B10, FN1, PLIN2, HNRNPK, RPS7, SRRT, RCN3, EEF1G, ABCC11, IRF2BPL, SERPINB5, LAMB3, RPS14, ACSL3, TSPAN1, DDT, ENDOD1, DSC1, PCOLCE, PRKAA1, F2, ANXA6, RPS23, QSOX1, CAP1, PIGR, YBX1, VWF, KRT38, CYP2A7, U2SURP, ARHGDIB, TUBA1C, IPO5, PGD, OGN, AP1B1, RPL3, AIFM1, TJP1, HNRNPA2B1, SEC23A, PLS3, KRT15, ATP5MF, SEZ6L2, CDKN2AIP, CHI3L1, CTNNB1, LUC7L2, PYCR3, TBC1D5, ITGAM, MYBL2, GGCT, SARS1, KIF13A, TGOLN2, SET, GDAP1, PDXDC1, G6PD, DDX18, CUL3, DEK, SLC1A5, PABPC1, PCBP1, RALY, TMIGD1, GANAB, CAND1, MDK, KRT6A, COG5, SRSF7, RPL15, TPM2, LDHB, GTF2I, DBNL, PRDX5, TCP1, HLA-DRA, RSL1D1, RSPRY1, PSME2, AGRN, HNRNPUL2, CAPZB, ARHGEF2, TACSTD2, SF3A1, TMEM132A, IQGAP2, FBN1, DDAH1, COQ8A, RPL13, TIMM50, ARVCF, PRSS56, S100A9, GAPDH, AP1S1, PRXL2A, SERPINA5, ABHD11, ACAD9, PGAM5, CES1, SF1, EIF3G, GLYR1, HACL2, ZNF326, EXOC4, FBLN2, LGALS3, POSTN, TECR, GNAS, HRNR, GPI, FDPS, ATP5F1C, SLC35A1, ARPC1A, SYNM, HADH, TPGS2, GNB1, HADHB, BKGD, PGLYRP2, IPO4, CS, FARSB, SF3A3, ANXA11, ACTR1A, LXN, CLINT1, SNX5, NUCB1, ARL3, KRT33A, COCH, PPT1, WARS1, RPL38, NOP9, SKIC3, GDPD3, TMEM63B, RPLP2, ME2, DGLUCY, COL16A1, CTPS1, CTNND1, SNRPD3, PDIA6, LRP2, RDX, RPL10, PTX3, APOH, SERPINF1, SCAMP3, NME3, SDHA, SERPINA4, VPS35, ACSS3, ARL1, RHOG, TIAL1, CENPE, COL5A2, EHD1, NSF, OCIAD2, KRT27, FAF2, BLTP3B, HSPA8, ARL6IP1, AZGP1, STT3A, C9, MVP, RPS8, ANXA13, HDHD2, DHX9, CDV3, STK3, RPL7, SSB, COPB2, FDXR, KRT19, MCM2, HDGF, ANXA7, DSC2, CILP, HBD, DDX27, FERMT2, SHMT2, LGR4, GLUL, RBBP4, AP3B1, TMEM109, TMEM214, MAGEA10, DHCR7, ARHGAP35, CBR1, DSG2, RAB1A, BGN, FGB, TPRG1, RAB7A, COL4A1, CALR, JUP, MCTS1, GASK1B, PRPF8, BNC1, CPPED1, GART, GC, AZU1, HBB, IGFBP7, SSRP1, SFXN3, AP1G1, HSPE1, SACM1L, HRG, TOP2A, ATP6V1B2, CPB1, TNS1, CALD1, TBCB, CTTN, LACRT, APOB, PI4KA, ANP32B, PTGIS, ACAA2, GEMIN5, LMAN2, BROX, H2BC21, C15orf62, LRATD2, DDX3X, CDC37, DPYSL2, BOD1L1, NIF3L1, FBN2, CPS1, CPA3, CXCL12, PTK7, PLIN1, PLEKHH1, S100A6, SLC25A24, ALCAM, PTK2, ACTR2, PPP2R5A, EIF5, PHGDH, MARS1, MAP1B, PIP, KRT1, ARFGAP2, CYRIB, ALDH9A1, KRT14, USP8, CHD4, MYLK, PCDH7, MYOT, UBR4, S100A8, KYAT3, FBL, MAGED2, ATP5PB, RPS26, GPD1L, TTLL12, FLNB, TBC1D24, ANXA2, MED1, PTGES3, INPP5F, NSDHL, PRDX1, PTPRF, TMPO, PPP5C, KRT31, ESRP1, ALDH4A1, RAB3GAP2, SURF4, TRIP13, SSBP1, CA2, PTP4A2, HMGN1, RBM3, TPD52, FIS1, AIP, MAPK1, MXRA5, LYZ, RRP12, HSPB1, SPR, SLC25A35, EIF4H, NADK2, MYO6, XRCC5, XRCC1, ESYT1, MATN2, CAPN2, CORO7, RPL22, KYNU, PSMD2, ALDH1A1, PTRH2, GLYATL1B, DYNC1H1, PDK3, DDX46, PGRMC1, MIOS, GRB7, RETREG3, OMD, SRRM1, GOLPH3, LONP1, NAA15, ABCD4, BCL2L13, GPC1, TINAGL1, SLC25A1, EPHX2, C8A, MUC5B, PGRMC2, CNPY2, APOD, YWHAH, ALDH3A2, RETSAT, EMILIN1, DDI2, GNAI3, NDUFV1, COL5A1, SUPT16H, FLNC, CYP1B1, MYH4, RPL8, ETF1, ORM1, WDR1, UPB1, ARHGAP1, KRT86, FTSJ3, KTN1, CCDC126, ACTA2, USP39, HEBP1, FERMT3, IDH2, IGLL5, ADSL, LUM, CCDC80, CNDP2, DAP3, PLG, CA11, PI16, INHBA, SRM, COL6A2, SRPX, FBP2, ARG1, DHRS2, EML4, CLCC1, DLAT, EIF1AX, NUCLEOLIN, SFN, TST, FAM221A, CKM, LMNA, CP, HNRNPDL, PCNA, PSMB9, SEMA6C, SEPTIN11, GLB1, UNC45A, RPN1, SMARCA5, H2AC21, THUMPD1, GRK5, GNAI2, COL18A1, NAPRT, SDC4, PITRM1, DDRGK1, RO60, RNASE3, PABPC4, CLIC4, PALLD, GARS1, TF, KRT18, ITIH2, PC, ANG, ASMTL, OPLAH, CPSF6, H1-5, RPL24, ANK3, COL6A6, GLYATL2, S100A7, RPS12, PTPN1, SNX1, RNF224, ELAVL1, RPS3A, ADRM1, KRT78, ERO1A, FUCA1, VAMP3, PSMC6, TLN2, DOP1B, PELP1, ACSM1, DCLK1, KRT8, ANP32E, SLC2A1, ATIC, LSP1, KMO, PSMC3, SELENBP1, PCID2, PA2G4, NOMO2, MINPP1, MUC2, SOD2, HNRNPM, DYNC1LI1, MEPE, SACK1H, TARS1, PSMB5, PRDX4, HMOX2, PDE12, ZFR, ARL8B, MAPK3, SERPINF2, BPIFB1, KRT7, MTCH2, TSPO, DERA, NIPSNAP1, BAG2, PSMC1, RPLP0, GOLPH3L, SRP72, EFHD1, TIMM44, UCP1, A2ML1, GLUD1, CRNN, SRPX2, HMGN3, IMPDH2, NHERF1, SQOR, SLC2A10, DCN, RANBP10, SSR4, MGP, GALNT3, DCTN1, RPL18A, PSME3, SLC35B2, LGALS3BP, AP2A2, LCN1, PUF60, CENPV, MLPH, FAF1, PRKDC, RDH11, CRABP1, ENO1, DHRS7B, LPCAT3, BEX5, SORBS2, AKR1B15, HNRNPAB, RAD23B, PBXIP1, ERLIN2, VARS1, HNRNPL, DDX60, GUSB, PLIN3, PDS5A, KHDRBS1, LRRFIP1, MAT2B, KRT34, CSNK2A1, OLA1, TSBP1, SLC4A1, AIMP1, EIF2AK2, MCAM, C1R, CDH1, LMAN1, TGM2, MRPL44, NUP160, NUDCD1, RCN1, PKP1, RPS19, CDC42, PGR, PSMB4, IRF2BP2, NID2, ACAA1, LAD1, ALOX15B, H2AC20, CSTB, RPS28, AARS1, MBOAT7, PLP2, SAR1A, RPL10A, CDK5RAP3, SF3B1, SART3, RUVBL1, LMNB2, MYH10, EIF4A2, RPN2, SHPK, FXR1, GATD3, TIMP3, VIM, PRKD2, PDLIM1, PRKAR1A, PYCARD, NIBAN2, CD55, TMEM33, ANK1, SH3BGRL3, RTN3, CRYM, CLDN3, C1QA, KRT13, SRI, PTPA, ACTN1, SORD, UQCRFS1, DNPEP, ALDH7A1, TUBAL3, A1BG, AKAP12, TNPO1, KRT9, FABP4, XPNPEP1, ERAP1, SEC61A1, H2AZ2, NAPA, KRTAP11-1, MMUT, DDX42, PHLDB2, KRT4, TFPI, PSMA4, TPSAB1, EFTUD2, CNN1, PI15, SLC75A1, RBM14, ATP6V1A, TMX1, CUL2, ATP5MG, ATP6V1E1, TUBB4B, SLC25A3, SERINC3, PSMD3, SERPINB12, STOM, RPL27A, SCFD1, H1-3, RUVBL2, LTF, ACSF2, APMAP, GPX3, TPD52L2, MACROH2A1, ALDH6A1, ATP6V1B1, CCT8, S100A1, SLC25A4, ALDOA, EEF1A2, PRTN3, SNRPD2, TUBB3, ITPRID2, FSIP2, CX3CR1, TMT1A, EIF3L, DBI, FKBP5, SPTAN1, DSTN, MFAP4, C1QB, RPA1, VPS26A, LANCL1, KRT75, MECP2, AKR7A2, RABAC1, TEX10, ISG15, DARS1, SERPINA3, RPL18, ABAT, SFXN2, CYC1, LIG3, INF2, SLC29A1, GFUS, MT-ND5, PARK7, PFN1, GLOD4, AGL, XRN2, GOLT1B, CDIPT, MUC1, PLOD1, DBN1, INPP4B, EIF2S2, SMARCA4, MARK2, CA1, HYOU1, MAOA, SERPINH1, AACS, HBG1, CYB5R1, UBQLN2, HACD3, C1QBP, TRA2B, RPL4, ENTPD5, PDE5A, CLIC1, PDCD6, STT3B, YTHDF3, EIF4G2, PSMC5, EIF2S3, ZC3H4, UBAP2L, SNX18, UTY, ALAD, PAPSS1, COPB1, OLFML1, SPP2, RIGI, QARS1, ARFGEF2, ITIH3, CYB5R3, CEP164, MACF1, LMTK2, NELFB, HMGB3, RHOA, HLA-A, CCT7, MEST, ACAD8, CRYZ, ACACA, SERPINB6, KRT80, TPI1, IDE, TUBB, TPM4, CAPRIN1, SLC44A1, UBXN4, HNRNPD, TUBA4A, ATXN10, B2M, MCM7, COL6A3, FKBP4, LCN2, VPS45, BLMH, TTR, FBLN5, LAP3, ASAH1, GPS1, EXOC2, SERPING1, LAMC1, C4BPA, SEMA4C, CTNNA1, KRT10, SIGLEC16, SUCLG2, COXFA4L3, SLC25A13, ACO1, UMPS, ATL3, NIBAN1, RPL28, ETFB, TARS2, DNAJC10, DHX15, GMPPA, SFXN1, SRSF2, GLUD2, LTBP2, PRSS23, SAMD9, IDH3A, NOLC1, PYGB, COL15A1, PAFAH1B3, C8G, PTMA, DHCR24, PRPF19, PRDX3, TAGLN2, CLUH, ACADM, CHMP4B, COTL1, MRPL15, TES, RPL27, ZZEF1, GSTT2B, RPS9, PRKAR2A, UBE2V1, LPP, ROR2, MAPRE1, PSME1, DDX19A, ECI1, F13A1, PPM1G, FLOT1, TCEAL3, TXLNA, COMP, SCCPDH, EIF5B, ARFGEF3, MRPS35, MGAT4C, P4HB, GSTM5, KARS1, DRG1, RPL34, ALDH1L2, MAT2A, RPS17, TWF1, ADD1, SPTBN2, NKX3-2, CAPN1, PNP, UFL1, CD36, PPOX, ASS1, MNDA, PSMD11, TOM1, RHOC, PARP1, MYADM, AHCYL1, CFAP46, SEC23B, AP2M1, MYOF, APRT, KIAA1217, RSU1, FABP7, ICAM1, CD81, PTPRC, ARCN1, SCD, RPL17, DDX5, ADAR, SPTA1, PEPD, TFRC, RARS1, HEATR1, HSD17B7, STX12, KRT16, ARF3, SDC1, MYO1C, ATP1B3, ATP6V1H, CASP1, TKT, ITGB4, SAMHD1, PSMD7, POTEE, PRDX6, PKP3, ANXA1, PDIA3, FTL, RPL14, RAB2B, PARP4, RAP1GDS1, NNT, ABHD10, RAB5C, DELE1, UBE2N, RPS25, ITPR2, MT-CO2, SPTBN1, NCEH1, CORO1C, RPL30, HSPA6, CLIC6, PPP1R1B, JCHAIN, CYBRD1, PRMT5, CD109, EPRS1, RANGAP1, TLN1, COL3A1, NIT2, ENAH, DKC1, ATP2A2, SEPTIN9, CERS2, RAB22A, OAS2, CAMK2D, HMGCL, DDR1, MRAS, GSPT1, PPP1CA, ASNS, ITIH1, CUL4B, TMEM165, HSD17B12, PSMB2, HSPA9, HM13, ARPC4, WASF2, CGN, AMACR, LTA4H, EHD2, DPP7, KRT35, HNRNPA3, DES, FSCN1, VCL, FLG2, GALNT7, HNRNPC, BCAM, TMX2, SLC25A22, UQCRC2, PDCD6IP, LRP1, GMPPB, RPL35, DARS2, ACO2, PTEN, PSMA8, RBM39, IVD, PLIN4, STAU1, ITGB2, BLVRB, MZB1, KRT5, SLC35F6, SQSTM1, SLC25A5, HDLBP, RPS2, KIF16B, RPL31, HSPA5, IFI16, CD74, ETHE1, C1S, WDR11, PARVA, CAST, SRPRB, RPS6, SEPTIN7, HPRT1, LASP1, HNF4A, C1QC, LAMA3, TMCO1, CNOT1, ANP32A, DERL1, HP, NMT1, AFG3L2, FAM120A, PCDHB4, GNB2, ZNF691, RPS3, MYO1B, ACLY, CPNE1, RPL6, RTN4, HMGCS2, DNAJC18, SLC44A2, SUMO3, PLD3, ACOX3, LCK, USP9X, RRBP1, PRKACB, NDUFS3, COX20, LAMA4, DPP3, GNPNAT1, NIPSNAP2, ALDH1B1, LRBA, UGP2, KIF5B, SF3A2, CSE1L, MARCKSL1, MTAP, PTMS, MYH9, PDS5B, SRSF3, ACAT1, MBIP, RPL37A, MAOB, ABL1, FARP1, UBA7, RPL19, NCAPD2, DENND1B, PIP4K2C, TXN, SUCLA2, BLVRA, FHL1, NOSTRIN, MGLL, LAMTOR1, ERP29, LAMP2, AIMP2, LRPPRC, HSPD1, MPZ, OSBPL8, CEACAM6, PFN2, PADI2, SERPINC1, NCBP1, NEK5, HLA-DRB1, H2BC12, APOE, KPLCE, CYP4X1, ME1, ACTBL2, EPHX1, NEK9, ARPC3, SNU13, ABCF1, PRKCSH, NUDCD2, ADH1C, LENG9, EWSR1, TAGLN, PMM2, TSPAN13, EVL, RALA, SF3B3, GSN, RAB35, ACTR3, MPO, IGFALS, PON2, RNPEP, FASN, DLST, EMD, TUBB6, FH, GDI2, RPL12, COPZ1, OLFM4, TPM3, PCK2, GPX4, GDI1, TJP2, MLH1, STEAP4, THY1, PSMD1, COG3, CSRP1, MSH6, COL12A1, DPM1, KHSRP, PDLIM7, AGR2, USO1, REEP5, RPL29, PDLIM5, UPF1, NDUFB9, SRP68, ALDOC, YWHAZ, VDAC2, PAFAH1B2, SPATA20, EPCAM, TMEM11, CALML5, IMMT, SGSH, CTSZ, SLC44A4, MYL6, OGFR, PAFAH1B1, GLS, SEC13, TUBA3C, CAPZA2, AEBP1, MDH2, NACA2, RADIL, CYP51A1, THBS1, MIF, PPFIA1, ACTN4, STARD10, VDAC3, CPT1A, PRPSAP1, CD2AP, LIMA1, CLEC3A, GOT1, CORO1A, PSMD6, RAB2A, PCBP2, HADHA, APEH, KRT20, GLA, RPS4X, DIS3, KPNA5, FGG, TOR1AIP1, ABRACL, OXCT1, SEC24C, PSMA6, PGAM1, MYH11, ITIH4, PRRC1, SERBP1, STOML2, ERH, TUBB4A, SCIN, RAD21, TNXB, HNRNPU, GRHPR, LIPE, NPEPL1, SOD1, APOL2, DUSP14, ALDH2, MMS19, DDX17, COL6A1, RPL32, VAPA, PEX11B, CAVIN1, MYH14, COL14A1, KRT82, TBCA, ARHGEF1, PDLIM3, ARPC2, PRG2, ATP5F1B, PFKP, RCC1, GOLGA2, RBMX, CFH, PROM1, NUP93, HSP90AB1, AHSA1, STMN1, CALM1, DNAJB6, MYBBP1A, CFD, NAXE, CMA1, IDH1, SFPQ, FDFT1, DDB1, CAVIN2, KRT33B, TBL2, CLU, TSFM, GHDC, CYFIP1, VPS13D, MTHFD1, EML2, TARDBP, TM9SF2, RGS10, AOC3, CMBL, VMA22, FBP1, YWHAE, ARMCX4, PHKG2, TMED7, IQGAP1, CD44, PRDX2, CTSG, STXBP2, DNAJB11, TRIM28, JAK3, CAD, CARS1, HBE1, APCS, TMEM205, EIF4B, STAM2, CKAP4, CLTC, VWA5A, RPS20, VCAN, OAS3, CTBP2, PAICS, RPL11, ARHGAP21, MIA3, API5, ALK, LGALS1, CD14, ARFIP2
Column: 41467_2025_62486_MOESM4_ESM.xlsx-Data_2b_-_Protein_ID_and_quant-Unnamed_19; 41467_2025_62486_MOESM8_ESM.xlsx-Supplementary_Data_2b-Unnamed_19

Paper: PMC12368202 (part 2 of 3)
